Paper: PMC4488231
Gene lists read by software from the paper's tables and supplementary files (Rummagene). Names were converted to human gene symbols, whatever the organism studied; row order is not kept.

Column: pone.0131141.s003.pdf-0-24_h_CDKN1C
Caption: 24 h belong to the network of Cellular Development, Growth and Proliferation (S2A Fig, **S3A–S3G Fig**)  Functional classification of CPD-related genes belonging to top rated networks determined by IPA.To analyze functional classification of CPD-responsive genes belonging to top networks, datasets derived from the results of network analysis were imported into the Database for Annotation, Visualization and Integrated Discovery (DAVID) tool. The list of these CPD-dependent genes, determined at 6 and 24 h after UVB irradiation is shown according to their cellular functions (panel A-G). Gene expression values measured in photolyase mRNA transfected and UVB irradiated cells (PL+UVB) were compared to those measured in non-UVB irradiated control cells, while photolyase mRNA transfected, UVB-irradiated and photoreactivated samples (active CPD-photolyase) were compared to those that were photolyase mRNA transfected and UVB irradiated, but left without photoreactivation (inactive CPD-photolyase). Cut-off values for changes in gene expression were set at ± 2-fold. To evaluate statistical analysis unpaired, Student’s t-test followed by Benjamini-Hochberg corrections were used. The genes marked with red boxes were selected for further investigation. The blue box in (F) represents a gene (IL6) that was confirmed in previous work [19] to have CPD-dependent changes in expression.(PDF)  Click here for additional data file
Genes (19): BARD1, BTG2, BTRC, CAMK2D, CCNE1, CCNE2, CDK8, CDKN2B, CUL1, FBXO11, GADD45B, KIF11, MAP3K20, RABGAP1, RGS2, SMAD3, SNX9, TP53BP2, WDR37

Column: pone.0131141.s003.pdf-0-GPER
Genes (19): ATF2, BRWD1, CELF1, CREB1, EGR1, EGR2, GATAD2A, ID1, ID3, MAX, MITF, NCOA1, NRIP1, SAP130, SIN3A, SMAD1, SP3, TCF4, TP63

Column: pone.0131141.s003.pdf-0-JUN
Genes (21): ABL1, AKT3, BCL6, CBL, CREBBP, EGFR, FGFR2, FOS, FOSB, ITGA2, JUN, JUNB, LYN, MET, PHLDA2, PIK3R1, PLD1, PPARG, RAF1, TFPI2, TGFBR2

Column: pone.0131141.s003.pdf-1-TNS4
Genes (18): ADD3, ADGRA3, AMOTL2, ANKRD17, CD274, COL18A1, COL4A6, DLG1, ENC1, EPHB2, FGD4, KRT13, KRT15, LAT2, NAV3, PARD3, PSD3, UBE2E2

Column: pone.0131141.s003.pdf-1-PTGS2
Genes (13): APOE, CD83, CDH13, EDN1, EPOR, FANCC, FOSL1, GAST, IL15, LEMD3, PLD1, SEMA3B, SNAI1

Column: pone.0131141.s003.pdf-1-ERN1
Genes (14): ATG12, BCL2L1, BCL2L11, BTG1, CARD14, CYCS, FAF1, IL6, NR4A1, PRKCE, SAP30BP, SRC, TNFRSF21, WWOX

Column: pone.0131141.s003.pdf-1-TRIB1
Genes (17): ABCC3, ADCY9, ALDH3A2, ATP9A, CASK, CD55, CYP1B1, DUSP1, DUSP4, DUSP5, KDM4C, MYLK, PTPN3, RGS16, SETD2, UBE2K, ZMIZ1
